Paper: PMC12251380
Source: Rummagene, which extracts columns of genes from supplementary tables. Genes are given as human symbols even where the study used another organism, and not in the table's order.

Column: molecules-30-02886.nxml-Table_1-Name
Genes (12): BCL2L1 CCND1 EGFR ESR1 FOS GSK3B JUN MMP9 MTOR NFKB1 PTGS2 STAT3

Column: molecules-30-02886.nxml-Table_2-Acceptor
Genes (5): EGFR ESR1 JUN PTGS2 STAT3
